Paper: PMC5951856 (part 1 of 6)
Source: Rummagene, which extracts columns of genes from supplementary tables. Genes are given as human symbols even where the study used another organism, and not in the table's order.

Column: 41467_2018_4008_MOESM5_ESM.xlsx-sebaceous_20171026_smgs-Gene
Caption: series, including TP53, NOTCH1, NOTCH2, ZNF750, RREB1, KMT2D, and FAT3 (Fig. 5, Supplementary Data **4**)  Supplementary Dataset 4
Genes (52): AHNAK2, AKAP6, CFH, COL9A1, CSMD1, CSMD3, DSCAM, FADS6, FAT3, FLG, IGFN1, KCNA5, KMT2D, LRP1B, LRRIQ3, LRTM3, MIDEAS, MUC16, MUC19, NOTCH1, NOTCH2, OR4F6, OR4K1, PRB2, PXDNL, RP1L1, RREB1, SYNE1, TMEM132C, TP53, TTC6, TTN, TYR, UNC13C, USH2A, ZFHX4, ZNF107, ZNF429, ZNF479, ZNF595, ZNF675, ZNF678, ZNF679, ZNF721, ZNF727, ZNF729, ZNF735, ZNF750, ZNF761, ZNF804B, ZNF85, ZNF90

Column: 41467_2018_4008_MOESM3_ESM.xlsx-1-Gene
Caption: characterize SeC, we performed whole-exome sequencing and selected transcriptome analysis on a cohort of 3**2**  Supplementary Dataset 2
Genes (51): AGAP6, ANKRD36, ATL2, C1QTNF9B, CFAP276, COBL, COL4A2, DCLK1, DMP1, DOP1A, DRC4, FADS6, FOXD1, FRG1, GPC1, INPPL1, KCNIP4, KRT74, LRCH3, LSM14B, MAP2K3, MNX1, MYH2, NOTCH1, NPIPB5, NTM, OTOL1, P3H3, PCDHB8, PDGFA, POU3F3, PPP2R2C, RIMS2, ROBO1, ROCK1, SAR1B, SFI1, SI, SLC25A28, SLCO1B1, SON, TBXAS1, TINAGL1, TLE1, TMEM154, TOR2A, USH1C, VPS13C, WIZ, ZNF141, ZNF750

Column: 41467_2018_4008_MOESM3_ESM.xlsx-2-Gene
Caption: characterize SeC, we performed whole-exome sequencing and selected transcriptome analysis on a cohort of 3**2**  Supplementary Dataset 2
Genes (94): ABCA13, ACADS, ADAMTS12, ADRA1B, AFF2, AGPS, ANO7, ANXA11, ATG4C, ATM, AUH, BCAR3, BCL11B, C11orf65, C11orf87, CADPS2, CCDC9, CEP152, CLSPN, COLGALT1, CUL1, CYP11B2, DAAM2, DOK6, FBXW11, FOLR3, FRG1, FSIP1, FXYD6-FXYD2, GIGYF2, GLRA2, GNA14, GOLGA6B, GOLGA6L4, GRIP1, HIP1, HSPG2, KIFAP3, KLHL27, LMNTD2, LRCH3, LRR1, MAP1LC3A, MAPK14, MAPK4, MATR3, MTCL2, MUC4, MX1, MYBPH, NOD2, NOL12, NOMO3, NXN, ODF2, ODF2L, PCDH11Y, PCDHA3, PDE9A, PDPN, PECR, PFKFB3, PLCXD3, PLVAP, PLXNC1, RASA1, RASA3, RB1, RGPD1, SCN2A, SEPTIN8, SLC25A42, SNX7, SPINK5, SRL, SUCO, SYT7, TBC1D19, TBC1D3H, TICRR, TMEM217, TMX2, TNFSF8, TOMM34, TPTE, TTLL11, USP17L3, YME1L1, ZC3H7A, ZMYM4, ZNF24, ZNF688, ZNF750, ZSCAN10

Column: 41467_2018_4008_MOESM3_ESM.xlsx-3-Gene
Caption: characterize SeC, we performed whole-exome sequencing and selected transcriptome analysis on a cohort of 3**2**  Supplementary Dataset 2
Genes (106): AHI1, AKAP8, ALG12, ARHGAP45, ARPC1A, ATP9B, BZW1, C5, CACNA1A, CACNA1B, CARD9, CASKIN1, CCM2L, CFAP46, CLDND2, CPEB2, CPT1C, CREB5, CYP4A22, DCAF17, DCXR, DDX59, DPH7, DPYSL3, DYTN, EEF1A1, ELP4, ERCC6, FADS6, FAM171B, FKBP5, FSD2, GGA3, GNAS, GPR37, GRIK5, GRIN2A, HSP90B1, HTR1B, IK, KIF16B, KTN1, LDLR, LEPR, LFNG, LTBP3, MEF2C, MX1, NAV3, NCOR2, NEB, NEXN, NOP9, NRXN3, NUP98, OR8G5, PABPC4, PARVB, PASK, PATL1, PCDH10, PER1, PHGR1, PIDD1, PLCB2, POLA2, POU2AF1, PRCD, PRKAB2, PRKAR1A, PRR23A, PTGER1, PTPN14, RALGDS, RBBP6, RNPC3, SCNN1D, SECISBP2, SELENOI, SESN2, SLC12A1, SLC22A31, SMAP2, SPATA31A6, SSR4, SSX5, STIM1, SUGP1, TAS2R43, TASOR, TMEM131, TMEM50A, TNFRSF13C, TRIM68, TRMT9B, TTF2, UBXN11, UTP25, VEGFB, VPS53, XRN1, ZNF185, ZNF197, ZNF479, ZNF711, ZNF750

Column: 41467_2018_4008_MOESM3_ESM.xlsx-4-Gene
Caption: characterize SeC, we performed whole-exome sequencing and selected transcriptome analysis on a cohort of 3**2**  Supplementary Dataset 2
Genes (137): ABCD4, ABLIM1, ACOT11, ADPRH, AGTPBP1, ALDH6A1, ANO7, ANXA3, ARHGAP39, BRD9, CACNA1E, CAPN9, CCDC141, CCDC85A, CCSER2, CDC27, CDHR3, CENPL, CEP43, CERK, CHRNA4, CRACDL, CRISPLD2, CYP26C1, CYP2B6, CYP3A5, DAB2, DENND3, DNAJA4, DPH2, DZIP1, EFTUD2, EIF4B, ENTREP1, EPB41L1, EXOSC10, FAM47C, FASTKD4, FBXL4, FHIP2A, FOXP1, FRG1, FRMPD3, GALNT13, GFRAL, GIGYF2, GPI, GREB1, GRIN2A, H4C5, HCFC1, HOOK3, HSF1, HSPD1, IQSEC2, KBTBD11, KBTBD2, KCNA2, KIF11, KIF1A, KMT2D, KPNA6, LRCH3, LRRC37A3, LTAP1, MAGEC1, MARCHF4, MORF4L2, MOV10L1, MRI1, MROH9, NBPF20, NCAM2, NEBL, NETO1, NPHS2, NPIPB4, NPR3, OBP2A, OR2L13, OR5P3, OSBP2, OTOP1, PAIP1, PAQR4, PCDH9, PHF2, PHGR1, PI15, POM121, PPP5C, PRPH, RANBP2, RASSF8, RBM18, RGPD2, RIMBP2, ROBO4, SAMD7, SGSH, SH3BGR, SHANK1, SIRT5, SLC35F1, SMG7, SON, SPATA3, SUGCT, SUPT16H, SYNE1, TANC2, TBCD, TBX3, TBXAS1, TCERG1, TCF25, TELO2, TMC2, TMEM87B, TMEM9B, TNFSF12, TP53, TP53RK, TRAPPC12, TRIM60, U2SURP, UBQLN2, UNC5A, UNC79, VIPR2, VNN1, WIZ, WNK4, ZBTB20, ZNF750, ZNF773, ZPR1

Column: 41467_2018_4008_MOESM3_ESM.xlsx-5-Gene; 41467_2018_4008_MOESM3_ESM.xlsx-7-Gene
Caption: characterize SeC, we performed whole-exome sequencing and selected transcriptome analysis on a cohort of 3**2**  Supplementary Dataset 2
Genes (140): AAK1, ABCA10, ABCC9, ACAP2, ADAMTS16, ADCY8, ADGRV1, AIG1, ANKMY1, ANKS1B, AP3D1, APEH, ARHGEF12, ARID1B, BICC1, BIRC6, BTBD6, C3, CAND2, CAPN12, CAPN6, CASD1, CD244, CD93, CDC42BPA, CENPO, CEP152, CEP70, CERS5, CHD9, CIDEC, CLK2, CLUH, COL11A1, COL6A2, COL6A3, CUL9, CUTC, DGKB, DGKI, DNAJB11, DOCK2, DTWD2, DYNLRB1, EDRF1, ELAPOR1, ENO4, EP400, FAM171A1, FAM171B, FAM227B, FASTK, FEZ1, FMR1, GIGYF2, GMIP, GRM1, GRM4, GUCY1A2, HEPACAM2, HOXA10, HSF1, IK, ITIH3, ITPKA, KBTBD4, KCTD15, KIF5B, LNX1, LSG1, LTBP2, MAP2K3, MAPKAPK2, MBNL2, MDGA2, MFSD2A, MLLT3, MORC3, MOV10, MROH2A, MUC17, MX1, NADSYN1, NAV3, NBPF20, NDUFA10, NT5C1A, NUP205, OAS1, OR5L2, OR8H2, ORAI2, PCCA, PCDH11Y, PCLO, PCSK5, PDRG1, PHF2, PHKG1, PHTF1, POFUT2, PRKCE, PTPN4, PTPRJ, RABGAP1L, RANBP1, RB1, RGS8, RHPN1, RYR1, SAMHD1, SCN3A, SENP3, SERPINE3, SLC22A3, SLC22A31, SMAD4, SMC4, SOX2, TECPR1, TENM4, TMPRSS13, TNC, TP53, TRPA1, TSHZ2, TUBA3D, TUBA3E, TYW5, UNC13C, UNC5B, USH1C, VPS53, WFIKKN2, WSB2, ZC3H4, ZEB1, ZNF646, ZNF750, ZSWIM6

Column: 41467_2018_4008_MOESM3_ESM.xlsx-6-Gene
Caption: characterize SeC, we performed whole-exome sequencing and selected transcriptome analysis on a cohort of 3**2**  Supplementary Dataset 2
Genes (237): ACADS, ACAN, ACAP3, ADCY3, AFDN, AFF1, AGRN, AHNAK2, ALG1L2, AMZ1, ANAPC7, ANO5, AOPEP, AQP12B, AR, AURKAIP1, B3GNT3, BCAM, BCL11B, BCL2, BCL2L11, BICDL2, BIN3, BPIFA3, BRD9, BRINP2, BRPF1, BTBD8, CALN1, CAVIN1, CC2D2B, CDK11B, CDR2L, CFAP46, CHCHD3, CHIC2, CLEC4M, CNTN5, COL11A1, COL4A1, COL5A3, CRTAP, CRYBG3, DBN1, DCHS2, DDX60, DENND1A, DICER1, DIDO1, DNAAF5, DNAAF9, DNAJC5B, DOCK4, DPF3, DRAM1, DSE, DST, DUSP12, DYNLRB1, EDF1, EFNB1, EFTUD2, EHMT1, EID2, EIF4A1, ENPP3, ENPP6, EPGN, ERCC6L2, EVPL, EXD3, EYS, FAM114A1, FAM181B, FAM9A, FANCA, FBN3, FBXO36, FCGBP, FLACC1, FOXC2, FOXD3, FUBP3, GIGYF2, GJC2, GNB5, GOLGA6A, GPR39, GPRC5D, GRIN2D, GRK5, GSE1, GUSB, HCN1, HDAC7, HIP1, HMGB3, ICOS, JCAD, JMJD6, JUND, KAZN, KCNG1, KCNH7, KCNMB2, KCNN3, KIAA1217, KIF13A, KIF19, KMT2C, KPNA6, KRT1, KRTAP2-1, LATS2, LBP, LFNG, LGALS3, LILRB2, MACROD1, MAP2K7, MATN3, MBP, MCCC1, MCF2L, MED12L, MRNIP, MRO, MSI2, MTA2, MTNR1B, MTOR, MUC17, MUC19, MYH11, MYO5A, MYO5B, MYZAP, NAPA, NBPF15, NBPF20, NEB, NEK2, NELFCD, NLRP10, NLRP2, NOL4, NOSIP, NRXN2, NTRK1, ONECUT1, OPCML, OPRM1, OR6N1, OR8B2, PALD1, PALM, PARD3, PEX16, PGA5, PGBDF, PGPEP1L, PGR, PLCL1, PLEKHH2, PLXNA2, PLXNB2, PNKP, POU6F2, PPP1R12B, PROC, PRRC2B, PSD3, PSG2, PSG8, PTGFRN, PTK2, PTK2B, PYGM, RASGEF1A, RBFOX1, RBM25, RFX7, RNF144A, ROR2, RPL3L, SCN5A, SENP1, SIRPB2, SLC13A2, SLC2A6, SLC35F3, SMC4, SMG6, SOBP, SPATA2, SPATC1L, SPDYE5, SPOCK2, STK3, SUGP2, TAB1, TAF1, TIAM1, TIGD7, TMEM150B, TNRC18, TOGARAM1, TOMM20L, TP53, TP53AIP1, TPCN1, TPGS2, TRABD2B, TRAPPC9, TRIM11, TSKS, TSPAN15, TUBD1, TUBGCP4, TUSC3, UBOX5, UBQLNL, UBR4, UGT1A8, UMODL1, UVSSA, WASHC4, WRNIP1, YBX2, ZIC1, ZNF175, ZNF513, ZNF552, ZNF559, ZNF606, ZNF628, ZNF804B

Column: 41467_2018_4008_MOESM3_ESM.xlsx-8-Gene
Caption: characterize SeC, we performed whole-exome sequencing and selected transcriptome analysis on a cohort of 3**2**  Supplementary Dataset 2
Genes (405): A2ML1, ABCA10, ABCC2, ABCC9, ACTN2, ADAMTSL4, ADAT1, ADGRB2, ADHFE1, ADIPOQ, ADSS1, AHNAK, AKAIN1, AKAP6, ALDH1A1, ALDH1L2, ALG11, ALG13, ANAPC1, ANHX, ANKDD1A, ANO7, ARFGAP3, ASTL, ATCAY, ATG2A, ATP8A1, ATXN2, AUP1, AXDND1, BARHL2, BICD1, BLTP1, BRDT, BRSK2, BTN3A2, BZW2, C18orf63, C1QC, C1orf21, C5orf52, CACNA1I, CACNG4, CALB2, CALCOCO1, CAMTA1, CARMIL1, CCDC178, CCDC186, CCDC34, CCDC40, CCDC66, CCDC73, CCER1, CDH18, CDH7, CDK14, CEACAM5, CEP290, CES1, CFAP44, CFAP54, CFHR3, CHST9, CLDN9, CLPP, CNGA4, CNTN1, CNTNAP3, COL14A1, COL19A1, COL1A2, COL4A4, COL6A5, COMP, CPXM1, CRB2, CSMD1, CSMD2, CSMD3, CSNK1G3, CST1, CXADR, CYP11A1, CYP2C9, DAAM1, DEPDC7, DLC1, DNAAF10, DNAH8, DNAI2, DNAJC11, DNAJC22, DOCK7, DOP1A, DRC4, DRD2, EBF3, EFCAB3, EGFL7, EIF2B2, EIF2S3, EIF3E, ELMOD1, ENTPD7, EPHX4, EPN2, ERG, ERI2, EXTL3, EYS, FADS6, FANCE, FBN1, FBXW11, FCGR3B, FKBP5, FLT1, FMNL3, FMO4, FNDC4, FOLR3, FOXD1, FRMPD3, FXYD3, GABRB2, GABRQ, GALNT3, GALNT4, GAS2L2, GBP4, GDAP1L1, GDPD4, GGT7, GKN1, GLCCI1, GLYATL2, GNA15, GNAO1, GOLGA6L4, GPC4, GPCPD1, GRIK1, GRIN2B, GRM3, GRM5, GRPEL1, GTF2I, GTF2IRD1, GZMB, HAUS4, HCAR3, HDGFL1, HGF, HPX, HSD17B14, HSPD1, IGF2BP1, IGSF21, INTS3, IQCJ, IQGAP2, IRAK3, IREB2, ITGA2B, ITGB8, KAZN, KCNN3, KIAA0319, KLK15, KNDC1, KPNB1, KRT37, LAMC3, LCE6A, LDLRAD4, LETMD1, LILRB3, LPAR4, LRRC27, LRRIQ1, LSM14A, LTBR, M1AP, MANSC4, MAP1B, MAP1S, MARF1, MERTK, MFN1, MGAM, MICALL1, MICALL2, MMUT, MROH9, MRPL17, MTCL1, MTMR9, MUC12, MUC16, MUC2, MX2, MYB, MYBPC3, MYH7, MYO15A, MYO9A, NAA16, NAPRT, NASP, NBAS, NBPF1, NBPF20, NCAM1, NDOR1, NEXMIF, NFE2, NLRP12, NMBR, NOTCH2, NPEPL1, NPR1, NPSR1, NPTN, NR1I3, NRAP, NRDC, NRIP1, NUP210L, NXPE2, ODAD2, OLFM1, OR13G1, OR2T4, OR3A1, OR4B1, OR4D5, OR5AC2, OR5D16, OR5M11, OR6N1, OR6Y1, OSR2, OTOF, PA2G4, PACRG, PALM, PANX3, PCDHA2, PCDHA9, PCDHB14, PCDHB5, PCLAF, PDE4A, PDK4, PDS5B, PEAK1, PFKFB3, PGPEP1L, PHF20, PKHD1, PLCB4, PLCG1, PLCH1, PLCH2, PLEKHG2, PLEKHG6, PLS3, PLXNA4, POC1B, POLD1, POMK, POMT1, POU5F2, PPFIA2, PPP1R12C, PPP1R16B, PPP5C, PRIM2, PRKCE, PRKG1, PROKR2, PRSS36, PTPN22, PTPRE, PTPRH, PTPRJ, PTPRT, PTPRU, PXDNL, PZP, QRICH2, QRSL1, RALGDS, RB1, RBM14, RBMXL3, RGPD2, RGS22, RIPOR2, RPN2, RRH, RTN4, RXRG, RYR1, SACM1L, SCAF8, SDK1, SEBOX, SEC24A, SELENOV, SEMA6D, SGK1, SH2D4A, SHANK1, SIGLEC14, SIN3B, SIPA1L1, SKOR2, SLC13A2, SLC13A3, SLC14A2, SLC1A2, SLC25A37, SLC39A12, SLC7A2, SLCO1B1, SLIT3, SLITRK3, SNED1, SORCS2, SOX3, SOX5, SPATA18, SPICE1, SPMIP7, SPOCK3, SPRED3, SPTA1, SRRM3, SS18L1, STIM1, STMN3, STOML1, STRBP, STUM, STXBP5L, SUCO, SYNE1, SYT14, TALDO1, TAMALIN, TAOK3, TBC1D8, TDRD1, TECTB, TENM1, TESMIN, TEX55, TF, TFAP2D, THSD7B, TK2, TMEM131L, TMEM132C, TMEM74, TMX4, TNS1, TOX2, TP53, TPH2, TRAPPC9, TRDN, TRIM37, TRIM49B, TRIM77, TRIO, TRPM2, TSC22D2, TTN, TUBGCP6, TXNDC15, TYW1B, UBE3D, ULK1, URB1, USH2A, VCX2, VCX3A, VWA5B1, WDR87, WIF1, WRN, WWOX, YLPM1, ZFP41, ZGRF1, ZMYM3, ZMYM4, ZNF253, ZNF429, ZNF587B, ZNF750, ZNF778, ZSCAN10

Column: 41467_2018_4008_MOESM3_ESM.xlsx-9-Gene
Caption: characterize SeC, we performed whole-exome sequencing and selected transcriptome analysis on a cohort of 3**2**  Supplementary Dataset 2
Genes (197): A1BG, A1CF, ACTR3B, ADARB1, AGAP5, AGPAT2, AGXT, AHCYL2, AKAP9, ALDH1L2, ANAPC7, ANKMY1, ANKRD36, ANO4, ANP32A, ARHGEF1, ARMH3, ASTN1, ATP2A1, ATP2B3, ATP7A, BAIAP2L1, BCL2, BCL9L, BDP1, BTBD2, CAPN12, CCBE1, CCZ1, CES5A, CHAF1B, CHAT, CHGA, CIBAR1, CILP, CLEC5A, CLUH, COL12A1, COL17A1, COPA, COPB1, CPS1, CREBBP, CRTAC1, CRYL1, CSF1, CSMD3, CTU2, DBP, DELE1, DNAH17, DNER, DOCK1, DOCK8, DRICH1, ELF2, ENO4, EPB41L1, ETV2, FAM219B, FAM86B2, FAM9C, FBN3, FBXO7, FBXW8, G6PC3, GALNT2, GBGT1, GGA3, GGACT, GLB1, GPR132, GPRC5B, GSR, HEATR1, HLA-C, HMGB1, HNRNPH2, HTT, IGF2, IL36B, INTS5, IPO5, ISYNA1, IWS1, JMJD8, KCNH1, KDM4C, KIAA0825, KLK14, KNDC1, LASP1, LPA, LRCH3, LRWD1, LSAMP, LYZL1, LZIC, MAGED2, MAGI1, MARK3, MDGA1, MDH2, MIA2, MPO, MRPL23, MSI1, MTMR1, MYO7B, MYPN, MYSM1, NBPF20, NIN, NOS3, NOTCH2, NPIPA2, PAX3, PEAK3, PHF19, PHF2, PKD1L3, PLEKHG4B, PPP1R26, PRDM9, PREX2, PRR14L, PRR16, PTH1R, QTMAN, RAB19, RABL2A, RALY, RANBP17, RASA4B, RASGRF2, RB1, RBM15, RBM3, RELCH, RFC2, RFTN2, RHCG, ROBO2, RPGRIP1, RUMY4, SCRIB, SHC3, SHISA5, SHLD2, SLC12A7, SLC25A53, SLC26A5, SLC2A14, SLC9A3, SMG9, SPDYE6, SPTBN5, SRFBP1, TAC4, TACC3, TAF4, TBC1D31, TBC1D5, TCF25, TENT4B, TGDS, TINAGL1, TLE1, TMC4, TMEM185B, TMEM255B, TMEM74B, TNFAIP2, TP53, TRIM6-TRIM34, TRIM64B, TRPM5, TSC22D4, TSPEAR, TTBK1, TUSC3, UBE2D3, UBL3, UBXN6, UCP3, UNC5CL, USP11, UTP20, UTRN, VAV2, VAV3, XRCC3, YEATS2, ZIC2, ZNF568, ZNF750, ZNF81

Column: 41467_2018_4008_MOESM3_ESM.xlsx-10-Gene
Caption: characterize SeC, we performed whole-exome sequencing and selected transcriptome analysis on a cohort of 3**2**  Supplementary Dataset 2
Genes (127): A2M, ABCA4, ACACA, ADAMTS12, ADAMTS20, ADAMTS5, AP1G2, AQP6, ARHGAP6, ARL16, ARPP21, ARX, ATP10D, BCOR, BLTP1, BUB1B, C4BPB, CBLL1, CCDC18, CCDC57, CCL28, CCN1, CFP, CHPF, CLDN10, COL8A2, COMMD4, CSMD2, CYSRT1, DAGLB, DCDC2, DGKI, DLG1, DMD, DMGDH, DNAH10, DNAJC7, DZIP3, EGFR, EIF2B4, ELK3, ELOA, ENAH, EXOSC10, FADS2, FADS6, FHOD1, FLG, FLVCR2, FRAS1, FRK, GCLM, GOLGB1, GRIP1, HECTD4, IFT80, IL12A, ITGA9, KAT8, KCNG4, KRAS, KRT78, LALBA, LILRB2, LPIN1, MAGEA11, MAP3K8, MCRS1, MEGF6, MEPE, MTAP, MTFMT, MUC19, MVK, MX1, MYBPC3, MYH1, NBPF20, NKAIN2, NOTCH1, NPIPB3, NUAK2, OR51B4, PAMR1, PAQR6, PAX6, PLCG1, POLR2B, PREX2, PROSER3, PTPRR, RAG2, RALGAPB, RERE, REST, RFPL1, RIPOR2, RNF185, RPGR, SALL3, SELE, SETD1A, SH2D4B, SLC26A5, SMC6, SPOCK1, STAT1, STXBP1, TAF9B, TBK1, TENM1, THSD7A, TMEM218, TPI1, TRIP12, TRPV3, TTBK1, TTC21B, UBE2D2, UGT1A8, UIMC1, VANGL2, VPS13D, YAP1, ZNF732, ZNF750, ZSWIM4

Column: 41467_2018_4008_MOESM3_ESM.xlsx-11-Gene
Caption: characterize SeC, we performed whole-exome sequencing and selected transcriptome analysis on a cohort of 3**2**  Supplementary Dataset 2
Genes (226): AAMP, ABCF3, ACOT12, ACOX2, ACSS2, ACTR8, ADAM15, ADAM30, ADCY7, ADGRE5, AKNAD1, APOL3, ARHGEF38, ARRB2, ARRDC4, ATAD3B, ATE1, ATG10, ATP6V0A4, ATP8A1, B3GAT1, BAG3, BCL9L, BCLAF1, BIVM, BMF, BOLL, BUD13, CACNA1C, CATSPERG, CCM2L, CDR2, CELF5, CHD2, CHGA, CNOT1, CNTNAP5, COL18A1, COL5A3, CPLANE2, CPNE5, CRTAC1, CSRNP2, DAW1, DCAF6, DEPDC7, DHRS1, DLX3, DMKN, DNMT1, DOCK1, DOCK10, DRC4, DVL3, DYTN, EEF1G, EFR3A, ENAH, ENTPD4, EPB41L3, ERN2, ESRP1, FAAH2, FADS6, FBXL7, FDXACB1, FGFR2, FRMPD1, GABRA3, GDPD2, GJD2, GLS2, GOLGA8A, GPATCH1, GPRIN1, GPSM2, GRIK2, H1-2, HACL1, HDAC4, HEPHL1, HRNR, IGF2BP3, IGSF23, IL24, IL6, INPP5B, INPP5J, IVD, KBTBD3, KLF7, KLHL17, KMT2D, KRTAP10-4, LAMC2, LEPR, LGALS9C, LIN9, LPIN3, LRP2, LRP5, LRRC38, LRTM3, MAGEC2, MAN2A1, MAP2, MAPK8IP3, MARCHF8, MARCO, MCPH1, MDGA2, MFSD1, MLLT3, MOV10L1, MPP7, MUC19, MX1, MYO7A, MYT1, NALCN, NBPF20, NCF2, NEDD1, NLRP8, NLRP9, NPHP4, NPHS2, OPCML, OPRPN, OR4N5, OR5AP2, OR8K1, PADI1, PAFAH2, PAPOLA, PARD3, PARP10, PAX3, PCIF1, PCNT, PDXDC1, PEBP4, PHACTR4, PHF13, PHF2, PHLDA1, PLCH1, PLD5, PLEKHA8, PLEKHH3, PLEKHN1, PLIN5, PPP3CC, RASAL1, RFX4, RIGI, RIMS1, RP1L1, RPE, RYR2, SAFB2, SCAMP4, SEC11A, SETD6, SIDT1, SLC29A2, SLC38A9, SLC4A5, SLC5A12, SLC7A14, SLCO4C1, SLF1, SLX4, SMAP2, SMC3, SOX1, SPTA1, SPTBN4, SSB, ST7, STAB1, STEAP2, SYMPK, SYNDIG1, SYNE3, SYPL1, SYT5, TAOK2, TARM1, TBC1D1, TCHH, TEP1, TERT, TESK1, TG, TLE2, TLK1, TMC1, TMEM120B, TMEM182, TNRC18, TONSL, TRIM42, TRO, TRPM8, ULK2, UNC80, USP13, USP22, UTRN, XYLT2, ZCCHC2, ZDHHC13, ZFYVE26, ZMYM4, ZNF117, ZNF257, ZNF292, ZNF429, ZNF496, ZNF600, ZNF730, ZNF737, ZNF77, ZNF865, ZNRF3

Column: 41467_2018_4008_MOESM3_ESM.xlsx-12-Gene
Caption: characterize SeC, we performed whole-exome sequencing and selected transcriptome analysis on a cohort of 3**2**  Supplementary Dataset 2
Genes (182): ABCA6, ACKR3, ADGRL2, ADH4, AK9, AMOTL1, ANKRD30B, ANKRD7, AP1B1, AP1S3, ARL4C, ATP2B3, BIVM, CACNA1I, CACNA2D4, CADPS, CD1B, CD248, CEACAM5, CEP126, CFAP20, CFAP46, CGB8, CIP2A, CNGA3, COL25A1, COL8A1, CRIP2, CSMD3, CTC1, CTNNA3, CYP4F8, DGKK, DLGAP1, DNAI3, DNMT1, DPYSL4, DYRK1A, EFTUD2, EYS, FADS6, FANCI, FKBP15, FRG1, FRMD1, GABRQ, GALNT13, GLB1, GPRC5B, HAPLN4, HECTD4, HGD, HRAS, IFNGR2, IGDCC4, IGF2BP1, IMPDH2, INTS6, KIAA1210, KIAA1217, KIF11, KLK3, KMT2C, LATS1, LDLRAD3, LGI4, LIPI, LRCH3, LRP1, LRP1B, LYN, MAPKAPK2, MIGA2, MMP24, MPO, MSRA, MST1, MUC19, MUC3A, MXRA5, MYH4, MYT1L, NBPF1, NBPF15, NBPF20, NBPF8, NFIC, NTMT2, NUDT22, NUP210L, OLIG3, OR5T1, PAK3, PDE1C, PHF2, PLAGL1, POLE, POTEF, POTEJ, PTPN14, PUM1, RBM6, RBMXL3, RCHY1, RUNDC3A, SAG, SENP7, SETD1B, SKIDA1, SLC20A2, SMG1, SNX19, SON, SORCS1, SPACA7, SPOUT1, SREK1, SRF, TARM1, TLL1, TMED9, TMEM207, TMEM44, TNFRSF10C, TNIP2, TP53, TRIM37, TSLIG2, TTC36, TUFT1, UBE3C, UNC45A, USP25, USP40, USP6NL, USP9X, UTRN, VIPR2, VRK3, WDFY3, WEE2, ZDHHC19, ZNF107, ZNF138, ZNF16, ZNF195, ZNF253, ZNF254, ZNF320, ZNF394, ZNF396, ZNF43, ZNF486, ZNF493, ZNF506, ZNF525, ZNF573, ZNF595, ZNF678, ZNF679, ZNF680, ZNF682, ZNF695, ZNF701, ZNF718, ZNF721, ZNF726, ZNF727, ZNF735, ZNF736, ZNF738, ZNF761, ZNF765, ZNF808, ZNF83, ZNF841, ZNF845, ZNF90, ZNF92, ZNF93, ZNF98, ZP1

Column: 41467_2018_4008_MOESM3_ESM.xlsx-13-Gene
Caption: characterize SeC, we performed whole-exome sequencing and selected transcriptome analysis on a cohort of 3**2**  Supplementary Dataset 2
Genes (284): ACADSB, ACAN, ACE, ADAMTS18, ADRA2C, AKR1C4, ALDH1A2, ANKRD44, ANO4, AP3B1, ARHGAP6, ARHGEF28, ARL16, ASPH, ATAD3A, ATP2B1, ATP6V1B2, ATP8A2, BLK, BLOC1S3, BMP10, BROX, C12orf56, C16orf89, C16orf96, C1orf167, C6orf118, CACNG6, CAD, CADPS2, CBX4, CCDC144A, CCDC27, CCDC54, CCDC66, CCNT1, CCT6A, CD5L, CEP41, CHPT1, CIITA, CLEC4M, CLEC5A, CLPB, COL5A3, COL6A5, COL9A1, COPA, COX6A2, CPLANE1, CRACD, CRMP1, CWC22, CXCR2, CYP3A7-CYP3A51P, DCC, DCST2, DGKI, DHX37, DLG2, DNAJB11, DNAJC25, DNASE1L3, DROSHA, DSC2, DSPP, DST, DTNB, DTX1, DVL3, ENTPD5, ERBB4, ERICH1, F5, F8, FADS6, FAF2, FAM107A, FASN, FBXW7, FCN1, FGF17, FGFR4, FLT3LG, FOXG1, FRAS1, FSD1L, FSTL4, GCK, GIMAP4, GLRX2, GRIK3, GRIN3A, GRIP2, GSTA5, HBD, HNRNPH1, HRAS, HSPBP1, ITGAE, ITIH4, ITSN2, IZUMO4, KATNIP, KCNH5, KCNIP4, KDSR, KIF17, KIF1A, KIF20B, KIRREL3, KLB, KMT2C, KRTAP4-11, LAMC2, LARS2, LCOR, LGALS12, LMLN, LRFN5, MAFF, MAGEL2, MAP2, MAP3K2, MAP4K4, MAPKAPK2, MARF1, MATN1, MBNL1, MCMDC2, MGAT4C, MGAT5B, MICALL2, MMS22L, MOCS2, MRPL45, MTCL2, MTIF2, MUC16, MYH2, MYO18A, MYO18B, NCAPH2, NDUFA6, NEB, NEDD9, NID1, NLRP13, NOTCH1, NPIPB4, NPIPB5, NRXN1, NT5DC3, NTRK2, NUAK2, OR10Q1, OR10R2, OR14C36, OR1G1, OR2L13, OR2M2, OR2M7, OR51I1, OR5A2, OR5AN1, PAAF1, PATL2, PAX6, PCDH11Y, PCDHA1, PCDHGA3, PCDHGA6, PCSK5, PDHA2, PDXDC1, PDZRN3, PER1, PIK3R6, PLA2G4E, PLCB1, PLCH2, PLRG1, PLXNA4, POTEF, PPFIBP1, PRB3, PRDM15, PROKR1, PSAPL1, PSMB5, RAB11FIP2, RAD50, RADIL, RALGPS1, RANBP9, RASGRF1, RCBTB1, RCC1, RIMS1, RNLS, ROBO2, RPS7, RREB1, RRP12, RSRC1, RUFY1, SAA4, SAMD14, SCN5A, SECISBP2, SET, SETD1B, SGSM2, SHPRH, SHROOM2, SIGLEC1, SIRT1, SLC1A7, SLC24A1, SLC2A11, SLC35C1, SLC36A4, SLC6A17, SLC9C1, SLCO1B3, SMAD7, SMAP1, SORL1, SPATA31G1, SPATA33, SRCAP, SRSF1, ST18, STAB1, STARD4, STXBP5, STXBP5L, SWAP70, SYNGR1, SZT2, TAF4, TARM1, TBC1D9, TBCEL, TBR1, TCF4, TDRD6, TEC, THAP9, THBS1, TJAP1, TLE1, TLN2, TMEM202, TMEM9B, TMPRSS11F, TNPO2, TNRC18, TNRC6C, TNS1, TOP2A, TPP2, TRPC4, TRPC7, TRPS1, TSPAN19, TSPEAR, TTN, TULP1, VIRMA, VPS13A, VWA3B, VWDE, WDFY3, WDR64, ZFHX4, ZNF208, ZNF285, ZNF292, ZNF44, ZNF469, ZNF587B, ZNF804B, ZNF841

Column: 41467_2018_4008_MOESM3_ESM.xlsx-14-Gene
Caption: characterize SeC, we performed whole-exome sequencing and selected transcriptome analysis on a cohort of 3**2**  Supplementary Dataset 2
Genes (759): ABCA12, ABCA6, ABCC8, ABHD13, ABTB1, ACIN1, ACTN1, ACTR3, ADAM12, ADARB1, ADCY1, ADGRF1, ADH6, ADRA1D, AFG3L2, AGAP6, AGBL2, AHNAK, AHNAK2, AHR, AKAP9, AKR7A2, ALPG, ALPK3, ALPP, ALS2, AMBRA1, AMPD3, ANKFY1, ANKRD17, ANKRD36C, ANKRD6, ANKRD9, AP1M1, AP3B1, AP3D1, APBB2, APOA5, APOE, APPBP2, ARB2A, ARGLU1, ARHGAP10, ARHGAP23, ARHGAP6, ARHGDIB, ARHGEF10, ARHGEF19, ARHGEF6, ARHGEF9, ARID1B, ARL6IP5, ARMC8, ARMCX3, ARMH3, ARSD, ARSG, ASB10, ASB3, ASH2L, ASTN1, ASXL1, ATG2A, ATL2, ATP2A2, ATP5PO, ATP8A2, B3GNT5, BCAP29, BCKDK, BCL11A, BCL2, BCLAF3, BIRC3, BLTP2, BLTP3B, BMP2K, BMP7, BNIP3L, BOD1L1, BRPF3, BTK, C10orf71, C1QTNF8, C7, CACHD1, CADPS, CALML4, CAMSAP2, CAP2, CARD14, CASC3, CASKIN2, CATSPERT, CCDC106, CCDC120, CCDC3, CCDC40, CCDC66, CCDC71, CCDC74B, CCDC88A, CCK, CCNB3, CCNG2, CCR4, CCT4, CD101, CD248, CD2BP2, CD68, CDAN1, CDH17, CDH5, CDKAL1, CDKL3, CDYL, CEBPE, CELSR1, CENPQ, CENPT, CENPU, CEP112, CEP295, CEP85, CEPT1, CFAP299, CFAP45, CFL2, CFP, CHD8, CHEK1, CHN1, CHP2, CHST8, CIART, CLCA1, CLCN2, CLIC5, CLMN, CLRN2, CLTC, CNOT1, CNOT9, CNTNAP2, CNTNAP3, COG5, COG7, COL16A1, COL6A6, CPEB4, CPNE6, CPPED1, CPSF1, CPSF6, CPT1A, CRBN, CSMD1, CSNK1G2, CTTNBP2, CUZD1, CWF19L2, CXADR, CXXC1, CYFIP2, CYP27B1, DAPK2, DAPP1, DCAF4, DDX46, DENND6A, DGCR8, DHX35, DHX40, DICER1, DIP2C, DIS3, DMKN, DMTF1, DNAH2, DNAH3, DNAJC15, DNALI1, DOCK3, DOCK5, DOP1B, DORIP1, DPEP1, DPP4, DPT, DRC8, DRD1, DRP2, DSC2, DSCAML1, DSP, DST, DTNA, DUSP19, DYNC2I1, DYNLRB1, EBAG9, EBF4, ECT2L, EEF2, EEF2K, EFHC1, EHBP1, EIF2AK1, EIF3A, EIF3B, ELOA2, EML6, ENPEP, ENTHD1, EOLA1, EP400, EPB41L4B, EPHA2, EPHA5, EPHA7, EPHB1, EPHB6, ERCC2, ESRP1, ESRRG, EXOC2, EXOC4, EXOC8, EXOSC5, F5, FABP3, FABP7, FADS6, FAM117B, FAM135A, FAM13A, FAM184B, FAM219B, FAM47E, FAM76B, FARP2, FAT3, FBN3, FBXL3, FBXO16, FBXO33, FBXO38, FBXO7, FBXW10B, FBXW4, FEZ1, FGA, FGD6, FILIP1L, FMO1, FNDC3B, FNDC8, FNIP2, FOSL2, FOXC1, FOXD4L3, FRMD6, FUBP1, FYB1, FZD4, GABRA5, GAGE2A, GAK, GAMT, GARIN4, GBA3, GCC2, GCNT2, GIGYF2, GIMAP8, GIT1, GLT1D1, GNA15, GNPTAB, GNPTG, GOLGA6L10, GORASP2, GOSR2, GPATCH8, GPRASP1, GRAMD2B, GRB10, GRIA2, GRIK2, GSTA3, GTF2A1, GUCY2D, H1-8, HAVCR1, HCFC1R1, HCN3, HEMGN, HEPH, HERC1, HERPUD1, HK2, HMCN2, HNRNPU, HOOK1, HOOK3, HOXA9, HR, HSPA14, HSPA4L, HTR3D, IARS1, IARS2, IFT27, IFT80, IGSF8, IL17RD, IL1RAP, IL1RN, IL4I1, IMMP1L, IMPDH2, IRAK3, ITGA6, ITGAV, IWS1, JADE1, KATNAL1, KCNA2, KCNC1, KCND3, KCNN3, KCNS1, KCNV2, KCTD1, KCTD4, KDM5C, KHDRBS2, KIAA0319, KIAA1549, KIAA2012, KIF13A, KIF14, KIF1B, KIF21A, KIF5B, KLF8, KLHL1, KLHL13, KMT2D, KRAS, KRT27, KRTAP10-9, KRTAP4-6, KSR1, LARP4B, LARP7, LBHD1, LDB1, LDB2, LGALS9C, LGI4, LHFPL2, LIAT1, LMOD2, LPCAT4, LPIN2, LPP, LRP12, LRP4, LRP6, LRRC19, LRRC37B, LRRC7, LRRN4, LRRTM1, LTBP4, LY9, LZTS2, MAK16, MAP3K14, MAP4, MAP4K4, MAT2A, MAX, MC3R, MCL1, MCM7, MCPH1, MCU, MDFIC, MED17, MERTK, MET, METRNL, MFSD1, MFSD6, MGAT5, MIB2, MIDEAS, MINK1, MKI67, MLYCD, MMP21, MMRN2, MON1A, MPP2, MPRIP, MPST, MPZ, MRPL4, MRPS9, MTAP, MTF2, MUC12, MYH7B, MYH8, MYH9, MYO18B, MYOC, MYOF, MYT1L, NAA10, NBEA, NBPF20, NCKAP5, NCOR1, NDUFB1, NEIL1, NEURL4, NHLRC2, NHS, NKTR, NOAZFP, NOS3, NOTCH1, NPIPB3, NR1D1, NR1D2, NR1H3, NR2C2, NSA2, NSD2, NXN, OCA2, OS9, OSGEP, OTUD5, P4HB, P4HTM, PABPC1, PABPC4L, PAFAH1B2, PANK2, PARD6G, PCDHA1, PCDHA12, PCDHA13, PCDHA6, PCDHB15, PCDHB9, PCDHGA10, PCDHGB4, PCM1, PDCD4, PDE6C, PDHB, PDLIM5, PDLIM7, PDPR, PDZD2, PDZRN3, PEBP1, PEDS1-UBE2V1, PER1, PEX7, PFKFB1, PGK1, PHACTR2, PHRF1, PHTF2, PIAS2, PIP4K2A, PIP5K1A, PIWIL1, PLCB3, PLEKHG6, PLEKHH1, PLK2, PNPLA4, POGLUT3, POLR1F, POM121, POP1, PPL, PPM1M, PPOX, PPP1R3D, PPP5C, PPP6R3, PRICKLE2, PRIM1, PRKCA, PRKCH, PRMT1, PRMT2IP, PROM2, PROZ, PRPF38B, PRPF40A, PRR14, PRR14L, PRXL2A, PSG3, PSG9, PTGER3, PTGR3, PTPRE, RAB28, RABGAP1, RALGAPB, RAPGEF6, RBM20, RBM46, RCAN2, RCOR1, RECK, REPIN1, RET, RFC1, RFX4, RHBDF1, RIMS1, RNASE4, RNF111, RNF167, RNF20, RNF213, RNF214, RPL13A, RPN2, RPS6KA6, RPSA, RPTN, RREB1, RSBN1, RUFY2, RUNX1, RUSC2, SACK1A, SAFB2, SART3, SCAPER, SCGB1C2, SDF4, SDK2, SDR42E1, SEC16A, SECTM1, SELENOM, SEMA3B, SEMA6B, SENP1, SGPL1, SH3PXD2B, SH3RF1, SHISA9, SIK1, SIRT7, SKIC3, SKOR2, SLC13A5, SLC16A10, SLC16A3, SLC17A6, SLC22A3, SLC34A1, SLC38A10, SLC4A10, SLC4A2, SLC5A10, SLC67A2, SLC6A17, SLC8A1, SLC9A1, SLC9D1, SMAD9, SMC3, SMURF2, SNRNP70, SNX10, SNX13, SNX19, SNX7, SOCS6, SOD3, SORBS2, SORCS1, SPATA13, SPEF2, SPG11, SPHKAP, SPIDR, SPMAP2, SPO11, SPTA1, SPTBN1, SPTBN2, SPTLC2, SREBF1, SRRM5, SRSF11, SS18, STK25, STK3, STX18, STYX, SULT1E1, SUN1, SUPT3H, SUPT5H, SUPT6H, SYNE2, SYNJ1, SYT4, TAF1A, TAF5, TAS2R5, TBC1D10B, TBC1D13, TBC1D14, TBC1D15, TBC1D16, TBC1D23, TBC1D4, TBX6, TCHH, TCP11L2, TEF, TEKT5, TENT4A, TFAP2C, TFB1M, TFR2, THOC2, TIMM17B, TLE3, TM4SF4, TMEM151B, TMEM161B, TMEM171, TMEM184B, TMEM202, TNFAIP2, TNFRSF1A, TNFSF8, TNK2, TNRC18, TNS3, TRA2B, TRDMT1, TRIM35, TRIM42, TRIM46, TRIM51, TRIM9, TRIO, TRIP11, TRIP4, TRMO, TRMT2A, TRPC3, TRPC7, TRPV4, TSEN2, TSNAXIP1, TTC14, TTC28, TTC3, TTF2, TTN, TUBA3E, TUBB6, TUBGCP2, TXLNA, TXNRD3, TYW1B, UBA1, UBE2W, UBQLN1, UCK1, UGGT1, UGT1A7, UPF3B, URI1, USP14, USP24, USP35, USP45, USP6NL, VAV1, VEGFD, VIT, VN1R1, VPS13A, VPS13C, VPS39, VPS50, VSNL1, VWA5B2, VWA8, WASF2, WASL, WDFY3, WDR1, WDR38, WIZ, WRAP73, XPO1, XPO4, ZBTB4, ZBTB6, ZBTB7C, ZC3H12C, ZC3HAV1, ZCCHC14, ZDBF2, ZEB2, ZFP62, ZFPM1, ZMAT5, ZMIZ1, ZMYND8, ZNF174, ZNF217, ZNF22, ZNF233, ZNF234, ZNF236, ZNF302, ZNF334, ZNF383, ZNF408, ZNF432, ZNF442, ZNF48, ZNF493, ZNF518A, ZNF528, ZNF529, ZNF540, ZNF564, ZNF609, ZNF662, ZNF74, ZNF75A, ZNF791, ZNF888, ZSCAN26
